Paper: PMC13753412
Gene lists read by software from the paper's tables and supplementary files (Rummagene). Names were converted to human gene symbols, whatever the organism studied; row order is not kept.

Column: 40164_2026_846_MOESM1_ESM.docx-0-Gene
Genes (6): BCL11A, GAPDH, HBB, HBE1, SCN2A, ZBTB7A
